Paper: PMC10730521
Source: Rummagene, which extracts columns of genes from supplementary tables. Genes are given as human symbols even where the study used another organism, and not in the table's order.

Column: 41598_2023_48798_MOESM2_ESM.xlsx-S2-Table_S2_DEGs_of_laminin_signature_in_the_GSE107943_cohort
Caption: however, there was no significant correlation between the expression levels and clinicopathology (Supplementary Table **S1**)  Supplementary Tables
Genes (49): TGFB1 GPC3 EHD2 FAM3B TTR COL1A1 ARL4C INSIG1 FLNA AGPAT2 SYT8 LAMB3 IMPA2 HMGCS2 NME7 SEMA4B TM4SF1 CCND1 MMP7 PSCA TMEM98 SCGB3A1 CD164 HSDL2 DDIT4 TNFRSF21 SERPINE1 TNC MLXIPL KRT17 TCEA3 MDFI LIF PHYH TFF3 PMEPA1 ITGA3 TGM2 TAP2 LAMC2 TM4SF20 CYP2C8 MYOF ITGB4 PDLIM7 CEBPA FSTL3 GADD45G LAMA3

Column: 41598_2023_48798_MOESM2_ESM.xlsx-S3-Table_S3_DEGs_of_laminin_signature_in_the_TCGA-CHOL_cohort
Caption: however, there was no significant correlation between the expression levels and clinicopathology (Supplementary Table **S1**)  Supplementary Tables
Genes (176): RFLNA SHISA2 CPEB3 MAOA C2CD4B ETFDH LAMA3 CD1A PI3 AKR1B15 CYP2C8 CDHR1 APOC1 ACADSB UPB1 GPRC5A SLC22A1 AOX1 STAC2 HOXC13 KLB PLIN2 LRRN1 SLC38A11 TRPM8 KRT86 LPA KCNMA1 PDE7B ST3GAL6 ITGB6 SERPINA7 FADS6 COL22A1 CLDN18 SLC44A4 OXT ELOVL6 CD207 EPHA7 SLC22A3 PIPOX PDE8B RAPGEF4 DIO3 CMBL FMO3 RTN1 CACNG4 HS3ST3B1 CES3 SOX8 SPMIP5 C4BPB TENM1 SERPINC1 CLEC4G ALDH6A1 CEACAM5 FGF21 RASSF10 AQP9 EPHX2 TMEM253 CLDN15 ADGRG7 SLC25A18 HS3ST2 OR12D2 MPPED1 TDRD10 RELN A1BG LGR5 ABCB11 MMP10 COX6B2 SLC13A2 WIF1 RDH16 TFF3 C2 SLC51A FNDC5 CNGB1 ACOX2 RGN TMEM200C ABAT SHBG CBX2 SLC25A34 LDHD TRPA1 TMEM35A PGAM2 CNTFR DCXR AK5 CDON ENPP1 ENPP7 SEC14L5 GBA3 IL23A COL17A1 KLF15 FHDC1 PIGR FBP1 ECEL1 MT2A GPAM MUC16 GNMT IGFL1 LINGO4 SUSD3 QPCT STRA6 APOC3 ALPL SLC47A1 SARDH CHST8 ZNF676 PLG CHRNA6 HCAR3 LEAP2 APOH SLC25A20 KCNB1 TF ABHD6 G0S2 GARIN5B CLDN11 CFHR4 PLBD1 MLIP TAT ANGPTL6 MSLN OR2H1 AQP5 FCN2 SERPIND1 CES2 F13B SOX21 ITIH3 NUAK1 CRISP3 TTN RNF125 ST8SIA3 TDO2 UGT1A8 ZIC4 RBP5 BTNL8 ACSL1 CYP3A4 APOC2 PCK2 ABCB4 BTNL9 ADIRF EHHADH COL10A1 TMPRSS4 CRYL1 SLC38A3 TMEM178A PTPRN

Column: 41598_2023_48798_MOESM2_ESM.xlsx-S4-Table_S4_DEGs_of_laminin_signature_in_the_PCAWG_cohort
Caption: however, there was no significant correlation between the expression levels and clinicopathology (Supplementary Table **S1**)  Supplementary Tables
Genes (482): SLC38A4 AMBP DTX1 ERICH5 CD1D CIB1 TRIM29 CTSO ERO1A SLC10A1 CFL2 DMGDH OLFML3 PLEK2 OCIAD2 ARL4D PON1 AOX1 LRRC75A FBLN1 C1orf116 SLC7A2 LY6D CYSTM1 TFCP2L1 ACSM5 FXYD1 SLC2A2 ALDH1B1 CDC42EP2 PRODH2 CYP3A4 ABCD3 PAQR4 TMBIM1 KCNK6 FBLN5 CDH3 CD9 FH SERPING1 THRSP CGNL1 TP53INP1 OGDHL APOH INHBE EDNRB PLCB3 IL1R1 AKR1D1 GIMAP7 PTK6 SERPINF2 ASGR2 PPBP NDRG2 C7 C6 KNG1 CLIC3 FGFBP1 CYB561 HLF GPAM ELOVL1 MISP TMT1A CDO1 KHK TSPAN1 ADH1C ABHD17C HPN LIPH FGA GALNT12 PIK3AP1 VPS37B C4BPA NET1 SERPINA1 HAO1 SERPINB6 B4GALNT3 S100A2 AKAP7 SIRT7 CPE TTR RORC UPB1 MMP1 SERPINC1 ACSM2A LMO4 CPB2 ACOT12 PCDH1 ATP2B2 DAP ARHGEF40 GJA4 ANGPTL3 PID1 CYP4A22 APLP1 CYP2W1 FAM8A1 PRR13 CLIC1 RBP5 HSD17B13 MYO1B CDH24 KRT17 ADH4 ITGA2 MRPL52 PLA2G12B HILPDA ZNF281 CD69 TACC1 SLCO1B1 ADH1B ECT2 KRT15 STRADB GPC3 ADH1A CYP2C8 VTN F12 RHOU FXYD3 GLDC LPCAT4 BLNK ARHGEF16 CFH CYP2B6 TSPAN13 SELENOP EPHX2 TMED3 CLEC10A SARDH INHBC HRG ACAT1 ENPP2 YBX3 RBPMS2 MT-CO3 FABP1 MUC1 VILL PTGFR CES1 F13B SGPP2 SULT1C4 PLEKHN1 KRT16 AHSG COLEC11 THPO ADAMTS1 ITIH3 CPN1 CEACAM6 ELF4 ALDH8A1 ITGB6 ATG9B HABP2 TSPAN3 TRIM16 TDO2 RBP4 IL6ST SLC38A3 SLC6A1 APOA2 PROZ PSMB5 DOK4 FGL1 FMO3 SERPINA6 MLXIPL NBL1 APOA5 GLYATL1 FGG RNASET2 SPARCL1 AFM MICALL2 SFTA2 MT-CO1 FMO5 PLA1A HEG1 UROC1 SERPINA11 FAM20A PLIN4 GNMT ITIH1 TTC39C CBS ERLN HMGCS2 ITPR3 ASAP2 VSIG1 PLIN1 KANK1 BHMT APOC1 HPX C2orf72 APOL1 TUFT1 FTCD DPT KRT19 C14orf119 PSMG3 LECT2 TAT A1CF MUC5AC LAMC2 BCL10 ACAA2 PRMT5 MXD1 F7 DACT2 SELENOW CHRD APOC3 QKI PROC ALB N4BP2L1 POU5F1 TRIP10 PAH GOT1 CFHR2 CPN2 F9 FRMD4A ORM2 CCT5 PLAC8 ST14 ST6GAL1 CSTB TSPO PLIN5 MT-CYB TMEM150C GPR160 SPINT2 LAMB3 SLC39A11 HES6 SLC25A30 PRXL2B PGP PLG COXFA4L3 ABCA6 LEAP2 MMUT TMC7 FA2H EFNB1 CFHR1 LIPC PLLP ALDH6A1 ANKRD37 PROX1 ELOVL2 EFNA3 SEMA4B BHMT2 CD55 MAN1A1 F2 DIO1 DGAT1 AKR1C4 HOGA1 CTSE JPT1 ADHFE1 REEP6 RGS4 INHBB PIPOX RIDA PHGDH SLC22A9 CLEC3B KLF15 MT-ATP8 PFN2 UNC93B1 SFN PGLYRP2 SLC39A4 SLC2A1 CAPN8 ARG1 AGTR1 PPP1R1A EDN1 ARL14 EZR FGL2 CYP3A7 GSTA2 EPS8L1 ITGB4 SFRP5 PRR15 A1BG BCHE ABCC2 GLYAT ADAMTSL5 C2 APOB KLF9 APOE IGF2 HHEX ACADSB TNKS2 ALDOB CDR2L DDIT4 TF AGXT MT-ATP6 CYP2C9 RGN S100P SMAP2 MT-CO2 SERPIND1 RNASE1 UPK3B UGT2B10 TES HAAO SLC25A18 SRI MT-ND5 S100A10 GADD45G ACOX2 OAF SERPINA5 ETNK2 MT-ND1 KLKB1 OSBPL2 ALAS1 ALDH4A1 TSPAN8 ENTPD2 SLC16A2 SMOC1 ABCC6 TFF3 MS4A6A SDC2 SLC22A10 MGAT3 FGFR2 RFLNA F3 ITGA6 KCTD11 TTPA LAMA3 VSTM2L CCL19 IL1R2 DPYS PRKCI CYP27A1 F10 RAPGEFL1 FBXO17 NR5A2 SEMA3B SLC22A7 MT-ND4 APOM ABAT GSTA1 HK2 PLBD1 ECM1 ABHD4 PTPRC CHPF PCK2 BIK APBB1IP SDCBP2 GHR CERS4 CHMP5 HJV CYP4A11 HAO2 SERPINB5 GC GPRC5A S100A1 MAL2 JUP HSD11B1 WFDC2 BNIP3L APOA1 MBOAT7 RIMKLB LDAF1 PSCA NDRG1 HSD17B6 RASSF6 TFR2 HID1 CTSV SHBG SLC75A1 SPP2 PPDPF ART4 MT-ND4L RHOF CAT SERPINF1 CORO2A F11 NAT8 CD4 COL18A1 GATM SLC30A10 STYK1 FOXQ1 FGB CYP2A6 RHPN2 ALKAL2 DAD1 AGT ANGPTL8 TMPRSS6 ASGR1 A2M ELMO1 ITIH2 UGT2B4 LRP10 TRPM4 C8B MROH6 PKLR

Column: 41598_2023_48798_MOESM2_ESM.xlsx-S5-Table_S5_DEGs_of_laminin_signature_in_the_Microarray_Datasets
Caption: however, there was no significant correlation between the expression levels and clinicopathology (Supplementary Table **S1**)  Supplementary Tables
Genes (457): UBB SPSB1 GHSR MBD2 NEK2 SPATS2 FANCM YTHDF1 CEBPD BASP1 SF1 PHLDA3 BRD1 COL1A1 ADCY9 H2BC13 FBXW5 MID1IP1 MRPS33 ITGB4 STAT3 ZNF616 HPR ADAR MUC4 EPB41L2 PIPOX IGFBP5 FLNA SKIC8 SLC25A26 RPL37 APLP2 DDX3X LGALS3 COX7C MINDY2 CREBL2 MT1A CPSF3 SNRPG NGRN NAP1L5 L3MBTL3 ZNF8 ARMCX6 CD9 TPM2 MYBPC3 CNTN1 HACE1 ATP2A3 ARPC2 LDB1 INS TDP1 ELN GSTM1 PTPN6 THY1 NNMT TPD52L1 POLR3GL SPARCL1 LRP10 SFN OSBP ZNF570 PHC2 CNP LYPLA2 CD46 SRPRA GCDH LAMA3 CXCL2 PLA2G4C CCR7 THBS2 HAND2 ELF3 PPP2CB LGALS4 MRPL22 RPL4 KIAA1143 AP3B1 NDC80 FBXO43 SOX4 F2RL2 VAMP2 ZC3H14 MRPL15 FTSJ3 ZNF16 SERPINA1 VDAC2 SLC37A1 PDCD7 AFP GFUS DMC1 FGFR1 WSB1 ZFAND5 INSIG1 ME2 EXOC2 SMURF1 LSR NID1 RPSA SPOP DGUOK B2M CEACAM21 UBE2E2 NFE2L1 PSMC4 LACTB2 ZNF226 PRR13 PPIA TTC8 FBXO9 KCTD1 MAP1LC3B APOF PVRIG EIF2S2 POSTN APBA1 LGALS8 ITGA6 EPB41L4B KSR1 DDI1 SLPI YWHAQ KIF1C CAMTA2 MATR3 GPC1 ARF6 RPL12 ANGPTL2 SCGB3A1 RRS1 MYO9B IL3RA IL2RG NACA ATP6V1A DNAJB9 RERE MGMT PLP2 OSBPL5 AFAP1 AHNAK PIK3R1 PCMTD1 NDUFB5 TMEM50A RAP1B VEGFA DENND2B DND1 STAT6 ALG10B FRRS1 YPEL3 FAM50A CD81 POLR1G AGR2 RSL1D1 ANXA2 SPCS1 SUMO2 SPON2 CTSE EEF1A1 MGST1 ATXN10 BNIP2 APOL1 CHD3 HSPG2 SYNPO CLNS1A TMSB10 TARDBP IL6ST HIF1A CCDC90B CDC5L COL1A2 SSR3 NR2F2 CALD1 RAD23A PIN1 H1-0 SLC16A14 COL5A1 CDC42 HRG TMED5 MRPL35 GNAS SLC17A5 CCL5 BRD7 APOD KLHL8 ADAMTSL4 LZTS2 MAML2 UBE2J2 LDHA UBL5 CASKIN1 HLA-F HDLBP PLEKHG2 CALCOCO1 C5 MPDZ DDX6 RPL28 SLC39A13 CST3 ZNF549 MAPKAPK2 CALU BRWD3 CDV3 PPP1R9B ANKRD13B ZNF615 SULF1 R3HDM2 BNIP3L EIF2B1 SSBP1 LST1 KLHL15 CD164 PRPF4 DYNLT3 KRTAP10-8 TAGLN MAL2 ILKAP NDUFAB1 DNAJB13 NXT2 ZNF692 C1R MMP2 HOMER1 COX7B2 SP3 FAU GDF7 FOXP1 KLF13 SCCPDH UXS1 SFRP2 ARHGDIA CDC123 MRM2 TPM4 FMOD PEA15 GNL3L HSP90AA1 MMP19 ZNF232 HSPA8 FOXQ1 DPM1 LRCH1 SMAD5 ADA IFITM3 ID2 FN1 DCDC2 TEX12 DUSP4 VASP RBM25 CD99 PCLAF GLUL CTNNB1 GEM OS9 YWHAZ TBL1XR1 RAB7A C1RL ADSL SPRY1 FAM111B CLDN4 USF2 LCE1D ITGA7 MOCS2 BRI3 CSTB NDEL1 FAM120A GLB1 KLK6 STARD10 MATN2 H3-3B GNAQ PALM2AKAP2 DYNC1LI1 JCHAIN MLLT10 WASF1 SF3B5 LCE3B EML3 HMGA1 UBE2E3 MADD VDAC3 DGKZ FKBP10 TMEM106B IL1R1 TERF2IP ZHX2 HLA-A SPAG6 SAMHD1 B3GALNT1 TFRC COLEC10 ITGB5 SAT1 ARF1 RPL34 FBLN5 DDAH2 NFU1 VIM PIGR FAM20C NIP7 BGN AP2B1 SPOCK1 LPIN1 COL12A1 DPYSL2 APEX1 MAFK SPARC CAVIN3 IFNGR2 GDI2 TAMALIN MBD1 ALDOA CD74 MRPS18B NHERF1 TRDN PALMD CCL19 SRC RPS5 NOTCH2 SDHB PDIA3 ATP13A5 SYNGAP1 RAP2B ATN1 PPP1R12A SYNE2 COMMD6 SSBP2 PRSS22 PALLD SLC35E3 IFI44L ATF5 SMO HSD11B1 OLFML2B PLAT FGD4 ARL4C TMT1B ACTR3 ANKRD27 CDKN1B SERPINB6 RAB3GAP1 PSMA4 TPT1 RPL6 INHBA SLC2A14 TEAD3 AKR1C1 NR4A1 ELF4 TRPC1 NFATC2 HYOU1 PDLIM1 THBS1 ADAM28 CLPTM1L IL18 GRAMD2B ZNF43 FBXL5 PSME3 PSAP ANXA11 AEBP1 OTUB1 ATP1A1 CD53 COL6A1 FBXW9 ABCE1 JUNB PNRC1 PDIA4 PLN DMXL2 SUPT7L POLR2K F2RL3 HSF2 ZNF331 RFX1 UBE2Z SGPL1 TIMP3 CTSD RPL10A MAB21L2

Column: 41598_2023_48798_MOESM2_ESM.xlsx-S6-Table_S6_DEGs_of_LAMA3_in_the_Microarray_Datasets
Caption: however, there was no significant correlation between the expression levels and clinicopathology (Supplementary Table **S1**)  Supplementary Tables
Genes (198): PPIA GABARAP IL18 TMEM50A CCDC90B EML3 SDHB EIF2B1 VEGFA MOCS2 ACTR3 CCR6 AKR1C1 MUC4 LCE3B MYBPC3 KRTAP10-12 POSTN RPS17 PDLIM1 MGST1 RPSA FLOT2 ATP2A3 PPP1R9B AGR2 HAND2 FBLN5 SYNGAP1 GLB1 KIF1C JUNB APLP2 PPP1R12A CLDN4 SCCPDH CCR7 CLPTM1L PRSS22 LSR TAMALIN ATP13A5 KSR1 C5 CAVIN3 TXN DYNC1LI1 H2BC13 DNAJB13 VDAC2 RPN2 APOL1 KRTAP10-8 TIMP3 HMGA1 TFRC BRI3 ZNF616 BRD1 AKR1D1 OLFML2B ADAMTSL4 F2RL3 MAPKAPK2 SLC39A13 PSMB3 ITGA7 CASKIN1 INHBA F2RL2 NOL7 PCMTD1 UBE2J2 MAB21L2 RFX1 PLP2 FKBP10 MRM2 FAM50A PDCD7 LYPLA2 HSPG2 AARS1 SNRPG SYNE2 GLUL YPEL3 PNRC1 RPL37 PLAT MDH2 GHITM VAMP2 SRC SAMHD1 IFI44L ATXN10 CREBL2 RPS16 CALCOCO1 SF3B5 BNIP3L RAP2B PVRIG IL1R1 IFNGR2 SMURF1 SYNGR2 YWHAQ PTPN6 VASP SLC16A12 SMO GEM ARF6 MLLT10 DND1 NACA DCDC2 ACTA2 CNP APOE CAMTA2 IL6ST H1-4 IL3RA FAM20C CD53 RPL28 UXS1 TMEM106B BRWD3 DGKZ RPS19 IL2RG NDUFAB1 CXCL2 SP3 SF1 PDIA3 ME2 RPLP2 OS9 NGRN PHC2 CDC37 NR4A1 APEX1 HDLBP POLR2K NDUFB5 EPB41L2 PIK3R1 CHD3 NNMT RPL34 CD164 GNAQ ZNF331 FBXW5 ADAM28 PALMD UBE2E3 PIN1 MAFK CD81 SLC25A23 SPCS1 MAML2 ANXA2 LRCH1 MSH3 LAMA3 FTSJ3 LCE1D SERPINB6 KCTD1 LDB1 MMP2 CTSD ANKRD27 COXFA4 ELN CTSE ANKRD13B TEAD3 SLC25A26 APOD DUSP4 C1R EIF2S2 TPM4 NR2F2 RAD23A SCGB3A1 DDX6 MBD2 PCLAF
